Paper: PMC4023394
Source: Rummagene, which extracts columns of genes from supplementary tables. Genes are given as human symbols even where the study used another organism, and not in the table's order.

Column: MSB-10-4-724-s02.xlsx-Table_S1-KDM
Caption: and EZ (EZH2 (He et al, 2012a)) families methylate both histone and non‐histone substrates (**Supplementary Table S1**)  Supplementary Table S1  Click here for additional data file
Genes (5): KDM1A KDM4A KDM6B KDM2A PHF2
